Source: Rummagene, which extracts columns of genes from supplementary tables. Genes are given as human symbols even where the study used another organism, and not in the table's order.

Genes (238): IQGAP3, SOS1, EGLN1, IQGAP1, PPP3CA, CCNG2, MEIS1, LIMK2, RPS6KB1, FZD1, CSNK1A1, GDF6, GSK3B, PKN3, NLK, LIFR, CRK, NTF3, TLR4, TAOK3, JARID2, PPP1CC, ELK4, ITGAV, FGF7, CUL2, YWHAG, IRS1, YWHAQ, PLCB1, RBX1, INHBA, PRKACG, BTRC, ITGA1, RRAS2, COL27A1, PLCG1, PPP1R12C, PDGFD, PPP2R2A, NCKAP1, SIAH1, HKDC1, MTCP1, HNF1A, SOS2, MAP2K6, GSN, REST, OSM, THRA, APC, COL4A1, BMPR1A, TBL1XR1, PAK5, ARHGEF6, MED24, PPP2R1B, NODAL, SESN3, YWHAB, ACVR1B, SRF, FGF23, COL4A3, FZD3, COL4A4, PTEN, RELN, THBS1, ITGA5, PPP2R5E, RPS6KA3, RBL1, SMARCAD1, ITGB8, NRAS, SMAD7, IKBKB, STK4, MDM4, KLF4, PAX6, MAP3K20, ARHGEF4, COL5A2, PIK3CA, DIAPH3, WASF2, G6PC1, WNT16, RASA2, CD47, PMAIP1, TAOK1, MAPK1, CREB5, MAP4K4, CCND2, PPP1R12B, POU5F1B, AKT3, IGF1, RAPGEF2, WASL, TGFBR2, ZMAT3, ESR1, TGFB3, PDGFB, PAK3, CHD8, HSPA8, HIF1A, KAT6A, RIF1, ARHGEF7, CAMK2D, PPP2CA, PRKACB, SP1, ACTN1, CXXC4, DIAPH1, CSF1, TCF7L2, BDNF, WNT3, PAK2, PPM1A, SMAD3, BRCA1, PTK2, LRP5, PRKACA, STAT3, JAK2, RAP1B, MAPK10, MAPK11, JUN, INSRR, COL6A6, MAP2K5, SV2B, PDGFRA, PIK3CD, EGFR, NFATC4, PCGF3, CCNE2, ITGB3, TP73, MYB, PIP5K1B, NCKAP1L, EIF4E2, ITGA3, ACVR1C, FGF20, EFNA1, CDK2, IL6ST, SMAD5, SESN1, FZD6, KDR, ITGB4, COL4A5, PPP2R2C, PPP3R1, FN1, FLT1, APAF1, ZIC3, TGFB2, CACNB2, RCHY1, ROCK2, MYF5, TFDP1, CDKN1A, MAPK8, PIK3AP1, BMPR2, FGF10, FGF9, PHLPP2, FZD4, VAV3, COL24A1, ARPC5, MAP2K1, NEUROG1, ZFYVE9, RASGRF2, SSH1, FZD5, NOG, ROCK1, SLC16A2, CHRM2, PIP4K2C, MAP3K5, GIT1, SENP2, RDX, PIK3R2, STK3, ABI2, CRKL, JAK1, EI24, SMAD4, MEF2C, ACVR2B, MAP3K2, NFATC3, PLCG2, SMAD2, MAP4K3, ZFHX3, KRAS, HMOX1, BAMBI, MAP3K1, PDK1, DUSP1, ITGA2, EP300, INSR, CREB1, MRAS, COMMD3-BMI1, BRAF, COL5A3
Column: 41598_2019_43638_MOESM2_ESM.doc-0-
Caption: Using microT-CDS, we reported in Supplementary **S2**  Supplementary Table S2

Genes (30): CHD8, SIAH1, CSNK1A1, RPS6KA3, PTK2, SESN1, KDR, FLT1, YWHAG, RASA2, CCNE2, ELK4, BRCA1, TAOK1, KLF4, EFNA1, KRAS, KAT6A, GSK3B, DUSP1, PAK2, RAP1B, ITGAV, PAK5, FGF9, PPP2R1B, CDK2, JUN, EIF4E2, PMAIP1
Column: 41598_2019_Article_43638.nxml--Profile_BM_miR_down-regulated
Caption: the Profile BM are concerned, the target genes experimentally validated were reported in Table **4**  Gene interactions experimentally validatedhsa-miR-146b-5pRBL1MEIS1ARPC5FZD1

Genes (8): JARID2, GSK3B, PLCG1, ZMAT3, PAK2, SP1, CRKL, PPP2R5E
Column: 41598_2019_Article_43638.nxml--hsa-miR-200b-3p
Caption: the Profile BM are concerned, the target genes experimentally validated were reported in Table **4**  Gene interactions experimentally validatedhsa-miR-146b-5pRBL1MEIS1ARPC5FZD1

Genes (5): HSPA8, RPS6KB1, SMAD4, PTEN, TBL1XR1
Column: 41598_2019_Article_43638.nxml--hsa-miR-519a-3p
Caption: the Profile BM are concerned, the target genes experimentally validated were reported in Table **4**  Gene interactions experimentally validatedhsa-miR-146b-5pRBL1MEIS1ARPC5FZD1

Paper: PMC6509164
